Paper: PMC12265345
Gene lists read by software from the paper's tables and supplementary files (Rummagene). Names were converted to human gene symbols, whatever the organism studied; row order is not kept.

Column: 40001_2025_2866_MOESM6_ESM.docx-0-Unnamed_0
Genes (101): ADK, AKR7A3, ALDH2, ALPL, AR, ASF1B, ASS1, AURKA, AURKB, AZGP1, BRSK2, CACNA1B, CCNA2, CCNB1, CCT3, CDC20, CDC25A, CDC45, CDCA8, CDK1, CENPF, CHAF1B, CHEK1, CLSPN, CTAG2, DNAJC6, DSCC1, DTYMK, E2F1, E2F2, ECT2, ELOVL3, EPHX2, ESR1, ETS2, ETV4, EXO1, EZH2, FANCB, FANCD2, FANCE, FEN1, FOSB, FOXM1, FOXO1, GNE, GNMT, GSTZ1, HAAO, HMGA1, HMMR, HRG, INCENP, IRAK1, KIF4A, KLF6, KPNA2, MAGEA4, MCM2, MCM3, MCM4, MCM6, MKI67, MSH2, MT3, MYOM2, NCAPG, NDC80, NEK2, ORC1, ORC6, PAFAH1B3, PAGE2, PCK1, PGM1, PIF1, PKMYT1, PLK1, PNCK, PRIM1, PSPH, RACGAP1, RAD51, RAD51AP1, RAD54L, RECQL4, RFC4, RGMA, RMI2, RNASEH2A, SHMT1, SLC7A11, SORL1, SYNE1, TDRD5, TKT, TOP2A, TRIP13, UGP2, WDHD1, XRCC2

Column: 40001_2025_2866_MOESM7_ESM.docx-0-Unnamed_0
Genes (7): CACNA1B, CDCA8, ETS2, GNE, IRAK1, KPNA2, RGMA
